Paper: PMC7381276
Source: Rummagene, which extracts columns of genes from supplementary tables. Genes are given as human symbols even where the study used another organism, and not in the table's order.

Column: fcell-08-00547.nxml--Gene_name; Data_Sheet_1.xlsx-Intact_vs_Vasec_Significant-Unnamed_1
Caption: and vasectomized groups revealed a total of 24 DEGs, 18 up-regulated and 6 down-regulated (**Table 2**)  List of differentially expressed genes (FDR < 0.05) in endometrial samples of heifers mated with intact bulls compared with heifers mated with vasectomized bullsIL17FTNP2DMP1IFI47C4BPAUGT2A1GLRBTATLYZCOL11A2BLA-DQBC15H11orf88RPRMFAM229BCX3CL1PLA2G10GLO1MICAL1KCNE1GSG1LBOLA-DQB
Genes (17): C4BPA, COL11A2, CX3CL1, DMP1, FAM229B, GLO1, GLRB, GSG1L, IL17F, KCNE1, LYZ, MICAL1, PLA2G10, RPRM, TAT, TNP2, UGT2A1

Column: Data_Sheet_1.xlsx-Intact_vs_Ctr_Significant-Unnamed_1
Caption: of 22 differentially expressed genes (DEGs) compared with contemporary unmated animals (Table 1 and **Supplementary File 1**)  Click here for additional data file
Genes (14): ADAM28, C9, CCDC196, CEBPD, EHHADH, F3, F5, IGSF10, OXT, PRSS2, SCARA5, SLC24A2, UGT2A1, VASH1

Column: Table_1.docx-1-Gene_Symbol
Caption: of three vasectomized Holstein Friesian bulls, or one of two intact Holstein Friesian bulls (**Supplementary Table 1**)  Click here for additional data file
Genes (17): ACTB, C4BPA, CEBPD, CX3CL1, CXCL8, GAPDH, H3-3A, IL1A, IL6, PLA2G10, PPIA, PRSS2, RNF11, RPL19, SDHA, TNF, YWHAZ
